Paper: PMC12567183
Source: Rummagene, which extracts columns of genes from supplementary tables. Genes are given as human symbols even where the study used another organism, and not in the table's order.

Column: polymers-17-02779.nxml-Table_2-Gene
Genes (7): B2M, BAX, BCL2, CASP3, MYD88, NLRP3, RELA
